Gene lists read by software from the paper's tables and supplementary files (Rummagene). Names were converted to human gene symbols, whatever the organism studied; row order is not kept.

Genes (143): ABHD2, ADIPOR1, ADIPOR2, ARID1A, ASB7, ASPM, ATAD2, ATAD2B, ATF4, ATF6, BAHD1, BCL6, BLZF1, BRD2, BRIX1, CA5B, CASP8AP2, CBX6, CCDC59, CCNE1, CCNF, CDC42SE1, CDC6, CDCA2, CDKN1B, CDKN2A, CDO1, CENPQ, CENPU, CHIC2, CIRSR, CLIP3, CREBZF, CRY1, DCAF13, DDX27, EAF1, EID1, EID2, FAM32A, FBXL20, FBXO33, FLYWCH1, GNL2, HBP1, HERPUD1, HIF1A, HLA-C, HSPA1L, IFRD1, IKZF5, INCENP, IP6K2, IPPK, KANSL2, KAT7, KDM2A, KDM4A, KDM6B, KIF18A, KIF18B, KLF10, KLHL15, KRR1, LRAT, LRRC8C, MBD1, MBD4, MCL1, MCM10, MCPH1, MKI67, MKRN1, MORF4L2, MPHOSPH10, MRFAP1, NEK2, NFE2L1, NFIL3, NIFK, OAZ1, OSGIN2, PHF13, PHF14, PHF20, PHIP, PNRC1, PPT1, PRDM1, PRDM2, PTMS, PWP2, RALY, RBM18, RESF1, RND3, RNF145, RNF187, RNF4, RNF44, RNF8, RPF1, RSRP1, S100PBP, SAFB, SCAND1, SCNM1, SGK1, SGO1, SMARCB1, SMARCC1, SNIP1, TAF13, TAF7, TCEAL9, TMEM41B, TNFAIP1, TNNT1, TOP2A, TPX2, TRIB2, TRIB3, TSPYL1, TULP3, ULBP1, UTP11, UTP15, UTP18, VIRMA, WDR75, ZBTB17, ZBTB6, ZKSCAN8, ZNF12, ZNF317, ZNF451, ZNF552, ZNF562, ZNF697, ZNF770, ZNF845, ZSCAN25, ZUP1
Column: media-3.xlsx-Stabilized_by_BRD1732_and_MG132-Gene_Symbol

Paper: PMC10849632
